Source: Rummagene, which extracts columns of genes from supplementary tables. Genes are given as human symbols even where the study used another organism, and not in the table's order.

Genes (44): ATF3, CEBPA, CEBPB, CUX2, DBP, DLX1, EBF1, ESR1, ETS1, FEZF2, FOS, FOXC2, FOXO1, FOXO3, GATA1, GATA2, GFI1, GFI1B, HES6, IRF1, IRF4, IRF8, KLF1, LHX2, LMO4, MAFB, MEF2C, MEIS1, MYT1L, NEUROD1, NEUROD6, PAX6, PPARG, RUNX1, RUNX2, RXRA, SMAD3, SNAI3, SPI1, STAT1, TAL1, TBR1, ZBTB18, ZNF423
Column: 41598_2018_31688_MOESM2_ESM.xlsx-Literature_evidence-TF
Caption: complete list of used cell-fate determinants with literature evidence is shown in Supplementary Table **S1**  Examples

Genes (23): ATF3, BCL7A, CEBPA, CUX2, ESR1, FABP4, FOXC2, FOXD1, GATA1, GFI1B, IRF1, IRF8, LHX2, MEF2C, MITF, MYT1L, PPARG, RUNX2, RXRA, SPI1, TBX21, TFEC, VDR
Column: 41598_2018_31688_MOESM3_ESM.xlsx-Supplement_S2-Unnamed_2
Caption: for cellular transitions: Mogrify3, CellNet2 and the method of D’Alessio et al.12. Supplementary Table **S2**  Benchmark

Genes (26): BCL7A, CEBPA, CEBPB, EGR2, ETS1, FOSL2, FOXL1, FOXQ1, GFI1B, HES6, KLF4, MITF, MYT1L, NFKB1, NR1H2, PPARG, PRRX2, SNAI2, SP1, STAT1, STAT5A, TCF7, TFEC, TP53, VDR, ZBTB16
Column: 41598_2018_31688_MOESM3_ESM.xlsx-Supplement_S2-Unnamed_3
Caption: for cellular transitions: Mogrify3, CellNet2 and the method of D’Alessio et al.12. Supplementary Table **S2**  Benchmark

Genes (28): CEBPA, CSRNP3, EGR2, FOXD1, FOXO1, GATA2, IRF1, MAFG, MEF2C, MYBL1, MYBL2, MYC, NEUROD6, NFATC2, NFE2, NR2F1, RUNX2, SHOX2, SMAD3, SPI1, SREBF1, SRF, TAL1, TBX21, TFDP1, TFEC, ZFHX4, ZNF423
Column: 41598_2018_31688_MOESM3_ESM.xlsx-Supplement_S2-Unnamed_4
Caption: for cellular transitions: Mogrify3, CellNet2 and the method of D’Alessio et al.12. Supplementary Table **S2**  Benchmark

Genes (30): CEBPA, CSRNP3, EBF1, EBF3, ESR1, ETS1, ETV3, FOXD1, FOXO1, FOXO3, GATA1, HES6, HEY1, HMGA1, HOXA7, IRF1, KLF1, LMO4, MEF2C, PPARG, SIX3, SNAI2, SNAI3, SNAPC1, SP1, STAT1, TBX21, TFEC, XBP1, ZBTB18
Column: 41598_2018_31688_MOESM3_ESM.xlsx-Supplement_S2-Unnamed_5
Caption: for cellular transitions: Mogrify3, CellNet2 and the method of D’Alessio et al.12. Supplementary Table **S2**  Benchmark

Genes (32): ASCL2, BACH1, CEBPA, CUX2, DMRT3, E2F1, ESR1, FOSB, FOXC2, FOXQ1, GATA1, IKZF1, IRX5, MAFB, MEIS1, MLXIPL, NEUROD1, NFATC1, NLRC5, RFXAP, RUNX2, RXRA, SNAI3, SREBF1, STAT3, STAT5A, TBR1, TFDP1, THRB, TP53, VDR, ZEB1
Column: 41598_2018_31688_MOESM3_ESM.xlsx-Supplement_S2-Unnamed_6
Caption: for cellular transitions: Mogrify3, CellNet2 and the method of D’Alessio et al.12. Supplementary Table **S2**  Benchmark

Genes (30): ATF3, CEBPB, CSRNP3, DBP, E2F7, ETS2, FABP4, FEZF2, FOS, FOSL2, HOXA1, HOXC10, IRF4, IRF8, LHX2, LRRFIP1, NFATC1, NFKB1, NFKBIA, NR1H2, NR1H3, PPARG, RARB, RUNX1, RUNX2, RUNX3, SPI1, TCF7, TFDP1, USF1
Column: 41598_2018_31688_MOESM3_ESM.xlsx-Supplement_S2-Unnamed_7
Caption: for cellular transitions: Mogrify3, CellNet2 and the method of D’Alessio et al.12. Supplementary Table **S2**  Benchmark

Genes (32): AHR, CEBPA, CEBPB, DLX1, EBF1, EGR2, ETS1, FOS, FOXL1, GFI1, GLIS1, HCLS1, HES6, HMGB2, KLF4, MAFB, MAZ, MEF2A, MYB, MYC, NAT14, PITX2, PRRX2, RARG, RNF141, SREBF1, SRF, TCF7L1, TEF, TFAP2A, ZBTB16, ZNF267
Column: 41598_2018_31688_MOESM3_ESM.xlsx-Supplement_S2-Unnamed_8
Caption: for cellular transitions: Mogrify3, CellNet2 and the method of D’Alessio et al.12. Supplementary Table **S2**  Benchmark

Genes (32): AHRR, BCL6, BMAL1, CDK4, EBF1, EGR2, ELF1, ELF4, FOXC2, FOXG1, FOXO1, GATA2, GFI1B, HES6, HIF1A, IRF1, IRF8, JUNB, JUND, MAFB, MEF2C, MYBL2, NPAS4, NR1H3, PATZ1, PAX6, PTTG1, SMAD3, SNAI3, STAT1, TAL1, TWIST2
Column: 41598_2018_31688_MOESM3_ESM.xlsx-Supplement_S2-Unnamed_9
Caption: for cellular transitions: Mogrify3, CellNet2 and the method of D’Alessio et al.12. Supplementary Table **S2**  Benchmark

Paper: PMC6127256
